Paper: PMC4619110
Gene lists read by software from the paper's tables and supplementary files (Rummagene). Names were converted to human gene symbols, whatever the organism studied; row order is not kept.

Column: mmc1.doc-0-Unnamed_2
Caption: Supplementary data
Genes (7): OAS3, IFIT3, PTGR1, RPS6KB1, GAPDH, PTGS1, BBX
